Paper: PMC9798120
Source: Rummagene, which extracts columns of genes from supplementary tables. Genes are given as human symbols even where the study used another organism, and not in the table's order.

Column: Table_1.xlsx-Table_S1-DC_APC_panel
Caption: B and T cell populations, with markers, antibody clones and fluorophores also listed in **Table S1**  Flow cytometry panel marker panels. Each column lists the protein markers used in each flow cytometry panel in this study  Click here for additional data file
Genes (23): BTLA, TNFRSF13C, CD80, NCAM1, THBD, FCRL5, IL3RA, CD38, CD40, FCRL4, CX3CR1, DPP4, CD8A, CR2, CCR7, CD86, CD24, CD27, CD163, CD5, PDCD1LG2, PTPRC, CD19
